Paper: PMC7156481 (part 5 of 7)
Gene lists read by software from the paper's tables and supplementary files (Rummagene). Names were converted to human gene symbols, whatever the organism studied; row order is not kept.

Column: 41467_2020_15543_MOESM6_ESM.xlsx-Data_S2_TM_iTreg_5d-Supplementary_Table_2_Differential_gene_expression
Caption: To understand TN and TM responses to T cell activation (TCR/CD**2**)  Supplementary Data 2
Genes (2288): PLA2G4C DNAJC2 PCNX1 HSF4 KCNMB1 MLF1 SPRED2 TMEM135 EIF4B LINGO4 EEF1A2 TGFA CBX7 ZPBP2 GPR157 HAGH ETS2 SCHIP1 SSTR1 CPNE2 FZD1 PTPRD VAMP7 CHMP4C SHTN1 GLIS3 GBP6 ACVRL1 DAPP1 KCNS3 ZNF467 B4GALNT1 CREBZF NYAP1 PARD3 NOCT RDH10 PDLIM5 TLX2 TCEAL4 SPINK2 HYAL3 ITPRIPL2 STK38L SLC4A7 STOML1 XIRP1 FLT4 ZNF575 PTPN21 NICOL1 CD200 CASP9 TMEM168 PRR11 SDK1 RPL7 AKT3 STIMATE LAMP3 TLCD2 FGF9 TNFRSF11B ZBTB42 RTN1 KIF2A OPCML HTR2B LAMB3 L3MBTL3 MAPK15 FGD6 DSG2 CHML LEPR FAM124A CCDC40 ERICH5 ABCC4 HES4 FUT7 SLC17A7 TM7SF3 F12 ZSCAN20 CSNK1G3 MAP2K6 RGS16 APOBEC3H ITPR1 GLI2 CABLES1 SULF1 RRAS PIM2 ANKRD45 TIMD4 NCR3LG1 CCL5 ITGAE ANGPT1 KDM6B SLC49A4 CTTN WDFY3 RBKS KAZALD1 DCP2 XK C21orf91 NLRP6 DGAT2L6 SMIM10 RUMY3 RIMKLB SQOR DPF3 BFSP2 BDH1 ABCA10 TEX14 LRRC1 HOPX SLC22A31 ABLIM2 BEST4 ATP6V1D MAP3K6 SCAI ZNF365 ALKAL2 THNSL2 MNDA TKT B3GNT9 DPF1 FBXL2 CACNB3 TECTA TMEM88 KLF2 CCR8 MIMS2 B4GALT5 CDKN1A BAG2 TLR2 MLPH NKG7 RCBTB2 FBXL16 ABCA3 ARHGEF35 VOPP1 RDH5 CPNE8 RAB37 IL17RD GPSM1 PAX6 FOSL1 CD27 GDF15 PTCHD1 IFT22 ARHGEF40 SRGAP1 PARP3 DLGAP3 ACSL4 THBS1 AARD DNAJC12 CDH23 BEGAIN ADGRE5 SNAI2 ITK SPON2 LDLRAD4 AGPAT2 ST3GAL5 SMIM3 REEP5 ADCY4 CYTH3 SESN3 CD79A ZBTB46 PPCDC TUB COL6A1 RHOF TGFBR3 CFLAR RGS14 PRRT2 PTGER2 MORN3 CYFIP1 TYMP FBLN5 PGD TASL GDF11 MATCAP2 GALNT12 SLF1 ISL2 SH2D2A SGSM1 VASH2 PTK2 MYADM GDPD5 LBH IL13 NALF2 MAMLD1 ECSCR PIWIL2 MAPK13 KIAA1217 ZBTB18 YPEL2 GAB2 ATP12A MAL CACHD1 QSOX1 TFPI2 SLC30A3 CBARP ENPEP KLHL42 CHGB TMEM14A RSPH3 RHBDF2 RASGRP3 TEX15 SCNN1A KIAA0513 FAM111B SPRED3 LRRC36 C3 OLAH SLAMF7 HOMER1 MYO7A MAN1A1 PNMA2 KBTBD7 ITGAV FASN RUMY2 OTULINL PEG10 NAPSA GAL3ST4 GPR160 GPC4 TMEM151A PLS1 PROCR EBP GLB1 IL2 S100A13 GPR153 LCORL TMEM200A ACTN2 CLCN4 SIK3 PTPRU TSPYL5 MEIS3 CD80 ANTXR2 CD36 PLEK SCML1 DUSP18 MPZL2 CCDC184 CA13 PCBP4 TUSC3 TTC39C ST3GAL1 GPR15 CDR2L SACK1H EXOC2 RPL5 GBGT1 PRICKLE1 TMEM38B KRT79 ARL5A C2orf76 RASA3 TUFT1 ECE1 KCNA3 ARG2 FMO4 MAP6 CAVIN1 CDC42BPB SLC16A14 STEAP1 OPRL1 COL3A1 MROH6 SLC8A3 FZD3 CPT1C HAUS7 TLCD5 HNRNPA3 CYB5R4 FHL3 RPSA HES6 SLC35D2 ATP6V0A2 TAF9B CD93 SPTBN5 TSHR SULT1B1 BMF UPP1 SIM1 JPH2 GRN NMUR1 CRIP2 BRI3BP CLBA1 ATP8B2 GCSAM TAC3 CDKN2D S100A14 CLIP3 DNMBP S100A9 EIF3L GREM2 HMCN1 HRH2 MCM4 CFAP70 CCDC163 DOP1B CHL1 KCNA2 EPHB1 PLEKHH2 RUFY4 PANK3 SYT17 LYRM7 ROPN1L RBFOX2 TMBIM1 SLC29A3 PRRG4 MLST8 KLHL25 FTL SKIL PCED1B SNX33 MPZ POMT2 MACROD1 TBC1D12 SPTSSA HEY1 RPP25 TIMP1 TRIM35 RHOD IL26 C8orf58 HDAC9 PAOX NEK10 CCL24 SFTPD SLC35F3 CYTIP MAP3K10 CRLF2 VWA1 TGIF1 PEAK1 GATA2 NFE2 XRRA1 EVL PLAUR LRRC31 PECR NKD2 PLK3 CCND2 KLF8 HERC6 ZSCAN2 EGR3 DNAH1 ANTKMT SSH1 MYPN RNF138 DDN ADGRG6 CLMN ERN1 DMPK AK7 GPD1L HIP1 S100A11 PPM1N OPTN ZNF853 PLAC8 SLC43A2 CD33 NRBP2 TMCC3 NES PARVA PCBP3 ADORA2A TFRC IQSEC2 ZNF610 TEAD4 ABHD2 JUNB HPSE TPBG RAPH1 ZC3H12D TNFSF4 RYR2 C12orf42 RUSC1 MYORG SLC12A7 DMD CLDN7 CD274 ZNF652 HCST NRCAM CTXN1 SACK1A SAMD3 MYO1C TMEM63B FSD1 XYLT1 ATP9A HPDL RPS6 MARVELD1 TMEM108 TRIP10 DNAI3 CT45A10 PCSK5 HCFC1R1 KLHL21 GALNT2 SFN NRP2 CERS6 SMAD6 CACNB2 GIPC3 TMEM150A SPIN4 RPL3 CDK18 MMP2 KEL SMAD7 ERRFI1 NINL KLHDC7B APOBEC3A FOXP4 MYH7 CORO2A CD22 MYO3B MPP3 TENT4B CCL17 TYRO3 PLA2R1 ERI1 CFI SLCO3A1 MCAM RDX MAGIX CAMKK1 PCLAF HSD17B12 DNAAF3 CEND1 TENM4 FCER2 CXCL13 IGSF9B CD9 PLCG2 ACTA2 NACAD GSTO1 CD28 DNAH3 B3GALNT1 MSI1 GFI1B LDB3 DHRS2 COL4A3 RAB31 XKR5 SLC6A17 SYTL2 RGS8 NR3C2 KLF10 TUBA1A ZRANB2 KLF3 DCUN1D3 ARHGEF17 SCN4B NCS1 NAGS KLHL35 PERM1 IFNL2 AQP3 IKZF1 TCN2 CAMSAP2 HCRTR1 LMNTD2 RTKN TUBB6 OMA1 JAZF1 GARIN3 RNF212B DNAH10 RHOB CCR7 EHHADH EPB41L4B PRTG FAM78B RUMY1 CDK5R1 SIX3 TUBB2A RUNDC3A RTL5 SLC1A4 TLCD4 SMAD3 RIPOR1 GPR18 SERPINA1 CYP51A1 USP43 PFKFB3 GAS2L1 CBX2 EPPK1 PPP2R5B ERFE PRKACB MFSD12 KCNT1 C3orf52 CCDC88A PPP1CB ADCY6 SMOX CAVIN3 MLXIP DHFR ANPEP SERTAD2 FRMD6 CABP4 NR4A3 NPAS4 IFNL1 MRGPRX2 SDHAF3 LZTS1 PALM AUH IL17RB NELL2 DDC FBXL8 ERP27 APLNR PIR IGSF8 SLC27A5 RNF157 VPS9D1 PHETA1 NAP1L5 C1orf122 LRIG3 UBASH3A GPR84 SIAH3 SETBP1 XRCC2 BCL6 HAMP B4GALT6 KATNIP RUBCNL GSAP SPATA6 PLSCR1 IL36R PDGFRL ATP13A3 ANKRD55 MCOLN3 CEBPZOS ZMYM1 PDZD4 ITGA5 SLC38A6 PPP1R26 UBXN8 SPHK1 IL7R MID2 CCDC167 PRKCD SCGB1A1 TMEM176A FOXP1 PAQR7 ZC3H12A RIPPLY3 C10orf67 TMEM63C PTEN BATF3 RILP DDIT4L HLF DOCK1 DERL3 SGPL1 ZNF703 PDGFA PDLIM7 LRRC75B CRACD GJB6 FHOD1 ACTRT3 CAVIN2 IL9 COL6A2 BASP1 B4GALT4 CXCR5 NPTX1 ASCL1 SMIM14 IDUA DTNA HBZ ONECUT2 ESAM COLGALT2 DRC4 CYB5R2 MARS2 RIPK3 MAP1A CTNND1 RAB39A GNAI1 RGS18 THSD7B EPM2AIP1 IQCE VCAN MS4A2 EFHC1 KLHDC8B ZBTB8A THEM5 RCAN1 PIP5K1B CYS1 CARMIL3 RTL8C SATB1 VAMP5 ACTN3 PMEPA1 TRIM7 LMCD1 APOBEC3C PPFIA3 CLIC3 UNC13B TLE2 KLHDC9 LRRC49 TNNT1 PVR MVP LCN12 AKAP12 SAMD15 FGF1 TRPM4 NRIP3 ZNF396 LYRM1 ESRP2 CHSY1 RPS23 FOXB1 MFAP3L SMAD1 BRD3 IDO1 RGMB MPP1 OCIAD2 CPED1 MCTP2 DRD3 DLC1 IL17RC UBE3D SOD2 LGALS3BP KIT SERPINI1 IFIT3 GSN RPL22 ADD2 TNS1 DLG4 TIAM2 MAML3 RAB9A IL3RA PEA15 CAMSAP1 MSX1 NDN CXCL12 MAPK6 EDA NDUFV2 PLCB3 ABHD8 ENTHD1 TENT5C ABCA1 RPL13A HAAO NRROS SUCLG2 ZCCHC18 RAB8B GEM CCDC39 OSBPL1A PARP12 TPSB2 PPME1 HBEGF ARHGAP19 CYP19A1 BOK TM4SF1 TMEM54 CHN2 PPP2R2B NLRC4 SSBP2 ALDH6A1 GNA15 CCDC92 APLP1 AUTS2 TRPC3 HAS2 CCNG1 SEMA3C PRDM8 NINJ1 DHRS12 FAM110B IRS2 ARHGEF25 OTUD1 FCMR DMRT2 CRIM1 NUS1 NPDC1 GATA1 HAGHL STX1B SHISA4 ACSL6 QPCT MS4A3 LOXL3 IL12A TGFB1I1 LHFPL6 SHC4 SIX5 SRP9 GPC1 TBXAS1 BTBD19 HMGN5 CSF1R ZNF519 TSPAN9 CAMK1G DOCK4 TMIGD2 KIF13A CASKIN2 LRP10 KCNQ3 PNP ARRDC4 BACH2 LIN28B MTSS1 FNDC9 OXER1 PTGER1 TRARG1 HAVCR1 DTHD1 NLE1 MYO18B GCSH RPL4 ADGRB1 EPS8L1 ANKLE1 CDHR1 RASL11A ZFP37 TMEM71 RNF215 PLGRKT CTTNBP2NL TPCN1 VCL EPHA4 CA1 TRMT10A RHBDF1 ZBED2 LATS2 RIMBP3 SLC23A1 LMO4 COL15A1 SLC17A1 CHST3 SPTY2D1 SLAMF8 IFNL3 SLAMF1 LRRC66 EFS IL6R ABCG1 SREBF1 CCL18 SCAMP5 PLXNB1 PDE3A FLCN DSE FOXO3 FUT1 EML1 MAPK8 ROGDI PHETA2 CAMK2N2 ACOT4 TPSD1 SLC1A3 RBM27 WASF1 FGFR1 PALM3 RASGRP2 ARHGEF9 SULT2B1 STX1A LYPLA1 AKAP3 MBNL3 IRAK3 SYTL4 CACNA1F CSF3R UBALD2 NSG1 MISP3 SCARB1 GNG7 VWA5B1 ZIC2 GATA3 CYCS CDH1 PIK3CG PELI1 CBX8 TRAF1 CIAO3 ENO3 ANKH SMARCA2 SYTL3 ZNFX1 FBLN7 PLEKHG3 INPP4A APOBEC3G CYP4V2 ENPP3 KCNJ10 ATL1 ARHGEF28 SLC25A5 ASCL2 SORBS1 LRRC3 NAV2 HDIP1 PPP2R3C BCL7A ZDHHC15 TNFSF13B SNX18 AFAP1 STAC3 IFIT1 OLFM2 SLCO4A1 MYBL1 MUC1 HSBP1L1 SIRPG FAH PRUNE2 KLHL32 FADS1 NAGK ST14 YOD1 CEP112 FBLN2 TRAT1 FHIT ACSM1 OLR1 STEAP3 PDCD4 PPP4R1 GCSAML A4GALT TNFRSF25 SNX7 FBF1 LGALS14 FLVCR2 RFK GTPBP8 NFAM1 ART3 PGM2L1 ETV1 ST8SIA4 APOD SLC22A1 IL13RA1 MB21D2 SH2D1A TTC22 KCNJ12 ARHGAP32 ZFYVE21 PIWIL4 RASSF7 SLAMF6 ARSD SNX16 TMCC2 PLXNC1 C2CD4A GSTA4 DNAAF9 GAD1 SLC26A4 RAB13 EPGN SSTR3 SLC6A19 RAPGEF3 FAM110C IRAG2 ARMC2 AMOTL2 STT3B MFSD2B RANGAP1 COL6A5 PTK6 FAM171B DNAJB5 LCK PTPN14 PCSK1N MYO5B PELI2 ICAM5 GBP5 GPR27 STRIP2 PLAGL1 EID2B ZBTB47 SHISA3 C4orf50 GLI3 HOMER3 CITED2 GLYCTK MST1R FDFT1 PITX3 TXNDC16 RAB27B NINJ2 REL PRR5L MAGI2 IFNLR1 MDFIC FERMT2 BMPR2 ADGRE1 WDFY2 OSCP1 ZBTB16 RPS3 FAM149A FIGNL1 GOLT1A SACK1F TVP23C IL1RAP CYP2C18 MMP25 PARP15 TPST1 KCNJ15 GLP1R PRSS23 SIGLEC12 TFPI PC CKAP4 CDRT4 ZNF205 SLC39A10 ARL10 CXCL8 TNFRSF10A SLC22A4 TNFAIP8 PTPRN2 ACE CDYL2 CHN1 CRACR2B CFTR ADD3 PNMA8B ARHGEF19 ETHE1 ELAPOR2 EVC SH2D4A CLEC12A ITGB2 FBXO17 PEX2 DLG3 FADS2 KCNH4 CTSL MAPK12 NKX3-1 GCNT4 TEX29 TBC1D14 ZDHHC16 ZNF726 ZFYVE26 PRDX1 VPS37B DLGAP4 DUSP5 S100Z SLC15A4 C1QTNF1 LHPP HMGCS1 TGFBI S100A2 DTNB LYL1 COL5A2 LGALS1 TESMIN PAX2 FAM171A2 TMEM132A DIP2B CD14 MSRB1 PGGHG CCNA1 PLCXD2 CCDC102A NUCB2 CEACAM19 FAM9C EPHB4 IL18RAP ANXA4 PDE4A NECTIN2 EGFL6 TMC8 LYZ KLRB1 KIFC2 IFI6 EGR2 HACD1 STON2 BCAR3 UNC5B SLC16A7 ATP1B1 SERINC2 PLS3 RABAC1 MESP2 NCKAP1 CYSLTR2 PNMA1 RIOX2 VASH1 ITIH4 TJP1 TNIP3 SOAT1 SRCIN1 QRICH2 NCBP3 HGSNAT SPAG1 FGFBP3 FHL2 GZMA GJC1 CENPS SHANK2 HRH1 PLEKHG5 SASH1 ACKR3 SLC35E4 PLA2G4E APOBEC3D GPT2 FRAS1 L1CAM C10orf105 LRATD2 FKBP1B TSHZ3 CHST15 ADAM19 ALDH5A1 LGALS3 TMEM151B DGKQ ZNF219 REPS2 NAALAD2 AP3B2 ANP32E APOL2 GPR132 AMOT RFLNB NRSN2 RGS9 ITGA6 LAIR2 INAVA COX16 ALPK2 CLIC5 WNT3 PLA2G12A EPHB6 WIPF3 ITGA3 MPDZ F2R ICA1 OTUB2 KLHL3 NPM3 PAPPA ETV4 RASGRF2 DYRK1B MSC CCL20 PRKCQ TINAGL1 C3orf70 PIK3R5 DNAH11 MGST1 IL22 STX3 CA7 SERPING1 DNAI2 APOC1 CTSW DNM1 MYBPC2 KDM4D NBPF20 NIPAL1 RHBDL3 CD48 C4orf36 ADGRG2 GALNT3 TREX2 METRN IFI27 RNF217 RGS6 ST8SIA6 MYO10 SV2C IKZF4 PLCH1 JAG2 CXCR4 FNDC11 KLF11 LAYN STMN3 PRMT2IP TM6SF1 SDK2 DIXDC1 PREX1 F5 CAPG DAPK2 MTHFD1 KLHL23 CLCN2 MAGED2 P2RY14 CTH UBTD1 STARD4 TOGARAM2 DPP4 KSR2 SPP1 HSPA4L AHSP UGT8 SEZ6L2 CCL1 DPPA4 TMPRSS11E BMP1 CD200R1 RUMY4 KCNQ4 ST8SIA1 HECW2 MRPL48 LPAR3 ABLIM3 ABCC3 FAIM DUSP4 SLC4A11 MZT1 TNFRSF12A KIRREL2 MTHFD2L VIPR2 ZRANB3 PTMS PRG4 DLK2 PRKAR2B GPR25 POLR3G TWIST1 TRIM3 OXNAD1 UBQLNL TNFSF13 KIFC3 SYBU CDK20 CERCAM C22orf23 TBC1D4 RUNX1 PTPRG THADA MAN1C1 CD276 PLEKHA5 GLIS2 CDC42EP2 IL1B SLC35D3 FCGBP FGL2 SMIM10L2A OSTC HOMER2 SIX1 APOE FXN GRK3 TPM2 OSBPL10 CGREF1 STAT4 ASCL5 CBLN3 GJA4 APOL1 TLR6 CYFIP2 ZFP92 FOXA3 CPNE7 GPRIN3 LTA4H TTYH2 KLLN RBPJ HSPA2 ADM SPCS3 ATP2B2 FBXO15 SANBR PHLDB2 GYS2 HS3ST3B1 ATOSB IVNS1ABP MT1G ROBO3 TNFRSF19 CR2 CNIH2 ARMH1 GABARAPL1 NUB1 DENND5A RHOU FOXA1 IVL KYAT1 FURIN MT2A SLC39A13 SPEF2 KIF3A SLCO4C1 UBA7 SLC25A35 EFR3B CENPV SH3RF1 HBB IL5 GPAT3 ASB9 PLEKHG4 IL1A IL4I1 CACNA1A GPLD1 TRPV3 FBXO27 LPIN2 TNS2 SLC67A1 CCDC138 SLC22A17 KCNJ9 GLUL PRSS2 RPL3L STRBP FGFBP2 GLT1D1 MMACHC ACSBG1 ACER2 CXCL10 GP5 TAMALIN C12orf75 SARS2 SUSD6 JHY STIMATE-MUSTN1 ME1 ZNF573 TRANK1 HMSD VSIG10 ASAP3 CCR4 CHST7 CDC7 ISG20 PRDM11 SPAG6 LYSMD3 BIVM ZCCHC12 CDCA7 ARTN TTBK1 TMOD1 GRAMD1B RNF125 KCTD11 RGCC SLC16A9 STAT6 POU2AF1 MUC16 RRAGD KLRG1 GCNT1 SIX4 PCSK4 GDPD1 ZFP41 MAPK8IP1 ABCD2 TOX2 HCAR1 GPRIN1 TBX2 S100A6 GALNT10 S1PR2 HCN2 ZDHHC14 ARHGDIB TET1 NRP1 TEAD3 NPM2 SOX4 ACBD7 LRRN3 CA12 ESPN PRXL2C CEP126 LCT LEF1 PARPBP ATF3 PTPN3 TBL1X NFASC MPP7 MALT1 POU3F1 EHD2 IFNB1 CYP1A1 WT1 AKR1C3 SVIL SLC35G2 NLRC5 TRIB2 NLGN2 ZP3 RTN4R SLC7A11 ATP8B4 RAI14 CDK5 NIPAL4 PTPN13 CHRM4 CDKL2 JMJD1C DEPDC7 CSRP2 PTGIS TP53INP1 FOXO1 WWC1 DNMT3B EPHA10 EID1 CCDC3 CXCR3 LRFN4 CACNA1D PALD1 MDK TMEM65 C4BPB QTMAN ID1 ING3 RIDA NDC1 PNOC INSIG1 DENND2B SLC17A3 LMAN1 VSIG10L ARHGEF11 MARVELD2 LIPT1 PLAU CCDC87 JUN KIAA0040 AHRR SIRPA CLU MOCOS TMEM41B NTN1 SPOCD1 CDK14 VSIR YAP1 DBH ALPK3 LMNA BTG1 FAM156A ALDH7A1 SORCS2 ARRB1 PDE4D SLC27A2 HS2ST1 EXTL2 TFEB TMEM273 SHB PLP2 TLE3 ACVR1C TRIM36 ANKRD29 GBP3 COQ3 DRP2 GRB7 CD180 KIF26B RCSD1 CMIP FAM3C TBKBP1 ANXA1 TPD52 FBLIM1 KREMEN2 PPP1R13L KCNQ5 AHR PRSS27 GCAT EPHA1 ZFTA PHC1 MZB1 IGLL1 GMCL1 PLA1A EVA1C SLC39A8 SEC14L2 DOK1 FXYD6 KISS1R NTRK3 SFMBT2 N4BP1 MAPK8IP2 GALR2 IL18R1 STING1 ZNF34 HIC1 SLC16A2 SAMD14 CA5B FKBP11 CCDC24 PCOLCE GIPC1 IRGM CSF2RB ALG6 THY1 TMEM176B SERTAD1 RELL1 ENOSF1 ITGA1 ZFHX2 FUOM SLC16A6 CASZ1 INA FBXL6 SH2B3 TWSG1 COXFA4L3 ITPKC GRIN2D NRN1 KIAA0319 LIMK1 C11orf96 EOMES GRHL3 RXFP1 GZMK RXRA CNKSR3 SLCO5A1 PACSIN3 MRPL46 FJX1 RPS3A VAMP4 MYO1D WDR19 SYN1 THTPA FREM2 CD300A P2RY1 RGS12 FBXO31 SYT3 CRMP1 MPO EHD4 KLC3 GAPT FAM117A HSPA6 PLEKHN1 STK3 NEK11 ABCD1 ADAMTS14 ENOX1 SAMD5 MAP7D2 RNF19B APBA1 GPR87 ETS1 STX2 FAR2 GGT7 RASAL2 USP18 ADAMTS4 CNNM2 FOXO4 LSR IFIT5 GFI1 MANEAL RBM47 SDC4 CHRM3 IL1R2 TXNIP TMEM52B TERT ZFYVE9 EEPD1 FRMD4B CAV2 RPLP0 ISG15 FAM241B NEK6 HSD3B7 PDE7B RHOV IL33R HS3ST3A1 RAB20 CD96 MAP1B OPLAH TDRD7 ODF1 PPARG IFIH1 RHOBTB3 LAMA3 ZFYVE19 SELENOM BARX2 CADM1 SELPLG KCNN4 ANKRD35 PIK3IP1 PLXDC2 MAD2L1 RPS6KA5 SYTL1 BCL2A1 KIAA1586 COQ2 MVD STK36 NNAT AKAP6 TIGD2 ARMCX2 CTSC DUSP22 DMTN ECHDC3 RADIL RBP1 ABCG2 GRAP2 KIR2DL4 ZEB2 NHS TTC7A ADAMTSL5 ALOX5 CITED1 SDC3 SOX21 MRC2 FCRLA SLFN5 SPRY4 COL18A1 MGST3 TC2N IGFBP5 ZNF860 ETNK2 IKZF3 TEAD1 BICDL1 ASPHD1 SOAT2 PROK2 SPTA1 APOBEC3F SARDH PLCXD1 TMSB15B IL15 CD300LF CFAP57 DOC2A NYNRIN RTL8B P2RX7 CEP170B SHOX2 SLC34A1 CAPN14 RILPL1 EEF1B2 LARGE2 FSCN2 CFD HECTD2 GRIN1 MICALL1 PDE4B TRIM22 CIMAP1B SRC CHDH STAP1 FAM20C LPAR6 SIPA1L2 ADGRG1 DOCK6 PLEKHG1 PRKX MAPK11 PDE3B STAT5A NR5A2 ZFHX3 FOXN2 SDSL KAT2B CDC14B CAPN11 LPCAT2 PSTPIP2 CYRIA CAPN2 STPG1 TAL1 NFATC4 NTNG2 ROM1 AGBL2 GRAMD2B RHPN2 STAC KLKB1 PTPN2 LPL WIPF1 KIF5A DLL1 ADA2 KLF7 MYO5C FAM8A1 PDPN DENND3 CCDC71L EVI2A PCGF2 ACKR2 CFH ITGA11 CFAP418 SLC43A1 MEGF6 DZIP3 LBR AHCYL2 SHC2 SNTA1 TNFSF14 GRINA RPS2 SNTB1 JAML SEMA7A TOP6BL SPTB DIMT1 SLC25A6 TCF7 PLEKHA6 TNIP2 TENM2 KLHL6 RTN2 CAMK2N1 PNCK CDH24 ELOVL6 SPECC1 GNA11 CCR3 TNFSF9 NOTCH1 PTK7 PPP1R16A IL4 KIF1A HKDC1 CCL22 SP4 IGFBP4 UBE2V2 CALHM6 PHEX SLC2A10 ZNF32 CASR PHLDA2 GLTPD2 ENTREP1 JCAD CD70 SLC4A10 THRB PLIN2 HHLA2 OBSL1 UCP2 NTRK1 BHLHA15 CHST1 XCR1 ENAH BEX1 KCNN3 TANC1 DEPDC1 HES1 STC1 PKLR MTX3 CDC42EP1 CLDN14 DOK4 CSRNP2 ZNF334 LRRC56 CD151 PLEK2 TTLL9 FHIP2B RPS12 TRPM2 RIGI B3GNT3 FERMT1 ZMYND15 CAMK1 GADD45G MLC1 SHROOM1 IL40 COL6A3 NLRP3 TBC1D9 COTL1 SACK1G CH25H CHRNA6 EMP2 ELOVL7 HPGD RNASE6 TJP3 PTHLH ADAMTS3 LRP11 PPP3CA UST ITGA2B BORCS7 SYNGR3 RORC SLC16A10 WTIP PAG1 CIART KLRD1 CARNMT1 ITM2C PDGFRB IL15RA KLHL34 CCDC136 ITPR2 CCNG2 CREB3L3 FAM43A DNAJC6 SPARC MCOLN2 MVB12B THAP10 EGLN3 SLC12A8 SYP PRR5 NHSL3 CCDC78 BMP6 GAP43 H1-0 TCEAL9 TOM1L1 ALG10B IGFBP6 POMK PKIA QPCTL AOC3 SYNM PSD CFAP263 RAB23 CLEC4F SPON1 NUDT4 RIMS2 SERPINB8 IL6 SIGLEC9 ARL4C DKK3 SYT5 REEP2 VIM PLAG1 CD244 FGFRL1 FNBP1L NCALD FEZ1 UBE2G1 SIGLEC1 IL1R1 NPTXR TESK2 MARK1 SERTAD3 ZNF488 TSC22D1 KLK1 SYT4 BPHL DHCR7 NBL1 ZNF239 CACFD1 SCML4 CYP2S1 SLC4A4 RGS3 TPSAB1 TRO MYO7B ATP5PB SCARA5 C2CD4D RFESD LIPH C17orf67 ATP6V0A4 THEMIS KCNC3 TP53I11 CLEC2B DUSP3 RBM20 NMNAT3 RASGRP4 EED GLMN ZDHHC1 SCD5 HS6ST2 PGLYRP4 KCNMB4 GPR161 PIM1 ENPP2 TSHZ2 AHNAK PLEC OTOF HOXB7 SELENON CEP20 TUBB3 PHLDB1 RIMS3 UCP3 FAM76A FAM120C CPNE4 IGSF3 SLC12A2 CLEC17A HIP1R CST7 TP73 MELTF FMNL3 GNG8 CCL19 RAB38 DMKN DNM3 EBPL CRACDL SLC39A14 PHLDA1 PIK3AP1 HES7 CTNNA1 SOCS1 TBC1D16 EEF2 SYNGR2 ARK2C SPR EBI3 ADPRH PIK3R6 KCTD19 MED12L STRA6 ALDOC RYR1 ALS2CL MYH10 PROS1 SLC45A3 MATR3 AOAH HEMGN RAB40B ARSG MAST4 C1QL1 RCC1 PRDX2 DMRT1 ZNF469 BIK SLC18A2 COPRS LAMA5 SCO2 AKR1C4 ABTB3 HBD CLIP4 ARHGEF5 RTL6 BRSK1 EDEM1 KCNK15 CPXM1 HDAC11 EPHA3 FAM114A1 COQ4 PLD2 LTBP4 PTGER3 RPS6KC1 SYDE1 CYB5A ARHGAP31 DOC2B CFAP20DC INPP5F PDE9A IL32 LZTS3 SLC15A3 SPINT1 EEIG1 TIPE3 AHCY SPRN SGPP2 GNLY KLF1 PXDC1 CYGB BABAM2 PRDM1 MCF2L2 SLC2A6 WASF3 NFIL3 ZNF629 MICAL1 MATK CCDC122 DHRS9 GAREM2 COL8A2 DPY19L2 GPRC5A MYH6 BCAR1 ASIC3 RGS11 PRLR MEX3D TMEM200B ACVR1B IFI35 MAP3K5 THBS4 RAB15 DOCK7 IL11 ACP5 DMBX1 LPIN3 ELAVL3 NKD1 SOX12 NCKAP5L NCF2 MAML2 ITGB7 ENKD1

Column: 41467_2020_15543_MOESM6_ESM.xlsx-Data_S2_TN_IFNB_16h-Supplementary_Table_2_Differential_gene_expression
Caption: To understand TN and TM responses to T cell activation (TCR/CD**2**)  Supplementary Data 2
Genes (1072): MAP3K1 SPINT2 IL24 PECAM1 SLC43A2 HELB PLSCR1 RP2 SCRN2 TMED5 CTNNA1 CDK17 CCL3L3 GBP3 ACOT9 NFIL3 GCSH SIRPG SCLT1 AFF3 AGAP1 CYB5D1 FLYWCH2 KCNA3 KLHL23 SPACA9 RAB26 TMC8 RGS10 SIDT1 RPS6KA5 SACK1F FSTL3 RPS6KA1 ATP1B1 RFLNB UBA7 MDK PTGS1 AMPD3 TNS1 L3MBTL3 RBM43 PAOX PRDM8 KCTD12 CCR1 SLC25A42 SAT2 SHPK TREM1 ORAI2 TSPAN14 INSR MT1F EIF2AK2 RNF207 KCNK15 CPXM1 TIMP3 STIMATE IL23R PKMYT1 KLF13 ALKBH7 SYCP2 CTSO EMP1 COTL1 IFI35 EHD1 PRF1 CORO6 CNP IFI6 KIF5A MLKL SH3TC1 GPR55 STX16 ITIH4 USP15 CDCP1 REG4 UBE2L6 ATP10A TMEM38A SUB1 MYO1C SLC35F3 BMF SBK1 TUBB4A PBX4 GNAI1 BAD GJB2 PML PAIP2B SERPING1 A2M TRANK1 PLAC8 TRIM56 IGSF3 SPATC1L AKT2 GPR68 CD2AP DYNLT3 SIRPB1 RGS14 PARP11 CARD6 ADPRH IL10 GPR180 TSPAN13 UBE2W FKBP9 ZNF107 NTNG2 SLC26A4 CD109 ALDOC AIM2 RBCK1 PP2D1 FBXO6 PANX2 CASTOR2 IFI44L COL6A3 RAPGEF2 EGLN3 PDE4A SYTL2 NAB2 CD38 SH3BGRL3 PARP9 SEMA4A MYBL2 NRBP1 WFIKKN1 CHML ANK1 FGF2 MASTL TMEM229B AJM1 CD9 CTSL PARP10 B4GALT4 HIF1A SPTLC3 FGL2 WDTC1 GCAT SEMA4C ALDH1B1 GPR87 ENKD1 ANKRD9 ID3 NT5DC2 PLEC CASP10 NIBAN2 RILPL2 TSLIG3C AGTRAP AFG2A RASGRP3 PNPT1 SP100 LSP1 TLR5 MAP3K8 GPX4 BCL7A CYP2J2 P2RX7 GPR137B NDC80 INSM1 PRRT2 SLAMF7 PABIR3 CACNA1A AXIN2 GPR171 MAML3 CD27 IRF9 ADA2 IFITM1 OR52N4 RAVER2 INPP4B MSRB1 RFX3 OAS2 KCTD11 DIP2C CMYA5 IFIT5 ANKRD55 CD52 SHFL NHERF2 RNF208 LCK TLDC2 ST6GALNAC4 LAT HYCC1 NODAL SOCS1 ABHD17C FBXO48 LDLRAD4 SPHK1 DHRS3 ANK3 CDC73 IL15 ZNF217 JAML CCDC34 KCNC3 MOB3C IL1RN YEATS2 TRPC3 MMP25 RUFY4 ZSWIM4 EFNA3 TP53I11 UBTD1 MGAT5 CBY1 KLHL25 ADGRG5 ARHGAP15 LGALS9 GCNT1 OLFM2 SPTBN5 HSH2D IFNG RTKN ADAP1 CCL3 KLHL3 EEPD1 MAFF KLRG1 SLFN5 COL6A2 APOE STOML1 ACTR3B ETV4 DUSP4 PREX1 MYRF IL36RN IFIT2 MYO1G ABHD4 SMOX IL2 GDPD3 TYMP GPR132 SLC5A11 NAPSA TTC21A FAM227A DTX3L JMJD1C SERPINE1 TMEM170B CD79B UNC93B1 CPNE2 ALDH2 CDR2L ELAPOR1 VAV2 SFN MICALL2 PRXL2A TMEM256 PLEKHG3 CHRNA6 SLC35E3 RTP4 RORC ZBP1 DNAJB5 BMERB1 GCNT4 PFKFB4 CHRNB1 LGALS3BP PAG1 RASSF2 MAML2 C4orf33 PRKAG2 MBOAT1 IL15RA NMNAT3 PMAIP1 REEP2 KLF5 PARP12 C18orf54 LY6E IFI27 CREBRF USP18 SMTNL1 LMTK3 CCDC167 RNF24 TNFRSF12A COL5A2 OPN3 ADAM19 ACSL6 VDR CMTR1 IFIT3 BRCA2 DENND1B RNF144B NXT2 CHST3 H2BC21 ACVR1C JAK2 IL10RA RNF152 NOS2 C3orf52 ST6GAL1 CHN1 GTPBP1 C2orf92 SMCHD1 ASAH2 MEOX1 RNASEL CCDC77 KCNA2 LAMA2 RSAD2 ODF2L TENT5A GPR150 GNG4 NOD1 NAPA LAP3 CARMIL1 BCL3 SPN CCDC9 ING2 NOX1 CMPK2 NUB1 FRMD3 ISG20 FAM241A ADORA2B SPATS2L CD5 IFT81 RGL1 LMCD1 DPP4 PI4K2B ADD2 ZNF219 CLEC2D MYD88 RXFP4 FNDC8 NYAP2 FOXP3 WNT10A IQCC ROGDI CHST2 QPCT OCEL1 SASH3 KLF7 TRIM22 PTK7 MCL1 FGD2 FSCN1 SSTR3 LYPD3 XRN1 FOS KIFC3 EPAS1 FAH RNF19A ADAMTS10 ABAT IRF8 TNFSF10 USP28 HSPA6 MYCBP2 RBM7 BLZF1 DBF4B SLC38A5 CARD16 CD33 IL7R KLHL15 HERC5 GIMAP7 SCAMP5 CALCB ZNF318 SUMF1 ETV6 POGLUT3 LAG3 RNF213 XIRP1 KDM4D IDO1 ITM2C TTC39B ARL11 PRAG1 HELZ2 EPHB6 UTRN CD164 RUSC2 IL4R ZNF273 NUDCD1 SMAD7 METTL4 RAB40B GALNT3 CIMAP1B CASP7 CCDC50 CD300A PDE4B TMEM33 HAUS3 PSD CARD11 TMEM62 APOL4 GCA IL6 ETS1 PARP4 TNFRSF9 XAF1 UBASH3A TAFA2 ABCA3 NPPC MXD4 SLC2A4RG MT1G SCARB2 HIC1 QKI ARL5B CCDC102A PYHIN1 CD244 TDRKH GIMAP8 GBP1 CCDC28A FADS3 TFEC SATB2 DACT1 IFITM3 SWI5 ARMCX4 RIPOR2 MLF1 SYNE2 OTUB2 TRERF1 GPRIN3 ZNF358 PLAU PGAP1 KIAA0040 RGS1 CD274 DTX1 GRAMD1C PTPN1 PLEKHG2 PLOD1 NEURL1 CAMK1 EDARADD C1GALT1 NIPAL1 RASA3 CNN2 PLXDC2 PATL2 KIAA1671 CD69 NOG SUMO4 TBC1D1 NRIP3 ZNF267 KPNA5 EHBP1L1 ABHD13 SLC25A23 PLEKHH3 CNIH2 NTRK2 EPHA4 BRICD5 IER5L N4BP1 SPON1 GPR141 IL18RAP NHS CRTAM TNKS2 CLMN OSM PRXL2B TSPAN33 TNFRSF4 TSC22D3 DLL1 COL6A1 DTNA TBC1D8 SLFN11 BEX3 ISG15 MTMR11 HDX TIMP1 EDA SYNPO2 G0S2 ZNF618 C6orf62 GPR155 IRF7 EPOR JSRP1 LRRC20 AK3 RASGEF1B LAMP3 AK5 NUCB1 ACTN1 RHOF FRRS1 IL21 BMP1 IFIT1 GZMB DDX60L CYTH3 YAP1 CHCHD10 PARP8 ATP10B RAB11A IFNLR1 RIGI DDX60 SLC27A1 ABCA2 GATA3 GCNT2 MX2 NBPF3 PPP1CC ITPKB ZNRF2 SNX9 TSHZ2 FAS IQGAP2 PPARA KIAA1217 PORCN CDKN2D TRAF3IP3 XKR9 ABTB2 CHI3L2 DNAH12 IRAK2 PRDM1 IFI16 VAV3 ZNF541 SLC2A6 ZNF620 F2RL1 STAT1 RASAL1 ACER2 SLCO3A1 ARHGAP25 LRRN2 BHLHE40 SAMHD1 DYNC2I2 FCGRT LAMB3 COL8A2 CCL2 ENPP2 SDC4 CXCL11 SLC16A10 TLR2 ENDOD1 HABP4 ANTKMT SUOX SH3BGRL ARHGDIB TNFSF13B GIMAP2 TRIM5 GSDMD MRC2 RAI2 MAOA DISC1 ASPHD2 CA2 BPGM TTYH3 SP140L S100A4 PHETA1 CORO1A PITX1 SLC26A11 RYR1 UCP2 FST PRKD2 USP6NL ZNF516 DNAJB4 IL16 CTBS PRPS2 PAPLN FAM111A LASP1 PPM1K FCMR TNK2 CGAS CLIC6 IGFBP4 DRAP1 INSL6 CNR2 ANXA2R SLFN12L RBM11 BRWD3 MOV10 RICTOR KLHL22 C4BPB RASGRP4 ZNFX1 AREG DAPP1 PELI3 FEM1C MOSPD2 MIER1 FLT3LG WWC1 ASCL2 STAP1 MORC3 NEXN TMC6 CNIH3 RGS16 ADCY4 DCXR EML1 PAQR4 TMEM139 PSD3 AMPH HOMER2 ZNF704 CD19 NBL1 RGL4 RBM14-RBM4 CRAT IMPA2 PHEX ADRB2 FMNL3 C21orf91 NETO2 PXMP2 ASB2 ATP6V1B2 SEC24A ABHD8 FLNA KALRN DBH DACT3 ELOVL7 EVA1B NIBAN1 CRADD CHMP5 NENF SAT1 CTDSP2 FMNL2 CXCL13 TNFRSF18 C2orf66 LIME1 LNP1 MR1 ZMIZ1 FEZ1 TESK2 VAMP1 GSDME CASP1 PC TIMD4 SH2D3C TMX1 BCL2L14 PER1 GZMA GIMAP4 FNDC10 STX17 APOL2 APOL1 LYST SLC15A3 ALDH4A1 CKAP4 FAM184A CATSPERG BTN3A3 EBI3 RBMS2 HINT2 GAREM1 CSGALNACT1 TBC1D10C ASAH2B RHOBTB3 SAMD9 KCNN3 GCH1 TMEM187 IL18R1 INAFM1 ACAT2 KCNK7 TMEM126B ETV7 CXCL9 SYTL1 OAS3 CD48 TMED7 MTCL2 PHF24 NUDT16 CTSC LMNB1 AFF1 GPR65 SETX KCNB1 PTPRJ C3AR1 BST2 NRP1 MAP4K4 LRRC32 SIPA1L2 RXRA PRRT3 FYN SLFN12 REC8 CUL5 DCBLD1 METRN FHOD1 C3orf18 EPSTI1 HCN3 PRKACA STIM1 KCNG1 IL6ST SLC39A8 AK1 IFI44 SERPINB1 FYB1 TDRD7 TLR1 CCL4L2 MYB NIPAL4 CBX7 FOXO4 SIMC1 WDFY1 CELSR2 CALHM6 HSPG2 B3GNT2 ADAR TMEM140 NECTIN3 CCL4 P2RY8 ANXA6 PARD6A SLFN13 SIRT3 CDKN1C MAFB CD82 JAG1 ACTR1B STIMATE-MUSTN1 IL12RB2 LRRC3 APOL6 TMEM106A FNDC3A BBC3 HFE KLHDC7B IFIH1 ABCA1 ELL2 GMPR SETBP1 CDKL5 PHF11 HDAC5 PRKCE LPP TNFSF11 HDAC7 FHL2 SELENOM PDE9A FLT1 WDR86 SP110 ANXA1 TEC NMI H2AJ GIMAP6 CNKSR3 LMO4 IL36R PRSS57 CCDC146 RTKN2 DCK SCML4 SPSB1 SEC14L2 ZBED2 TRAFD1 MMRN1 EMILIN1 BCL9L WIPF1 IPCEF1 OPLAH LILRB4 OASL GPR3 ITGA2 DUSP10 CASP4 TMEM238 TRIM21 SLC45A1 AP1S3 FMNL1 RARG TCEAL3 PSMA2 CAMSAP3 CCDC39 SELL PALS1 MPEG1 NF1 HAPLN3 ADAMTSL4 CASP3 ELF1 ACP5 ASL TTC38 VIPR1 KMT5C SLC35E4 ZNF334 TRIM38 CHST12 MX1 KHK AHDC1 POU2F1 GCSAM ZCCHC2 HPSE HERC6 CLEC2B ART3 CORO2A LAPTM5 FAM110B NUDT8 STAT2 CPEB2 RNF217 DEK C6orf141 SOX8 NT5C3A GNB4 DHRS11 CXCL10 SCAMP1 PACSIN3 GNG8 PANK1 ZNRF1 GRAMD1B ZC3H12D TIA1 ARID5A SFXN3 SLC18B1 PMEPA1 ATP6V1H SPAG1 TASL PPOX FADS1 IRF2 ZFYVE26 TRIP10 KRT18 CEP131 SP140 SNX33 FCER2 IL1B LRATD2 ARL3 CYP1A1 ZNF680 DNPH1 PRR5 SLC4A10 DGLUCY ARHGAP39 ADGRE1 ZBTB32 OAS1 LMO7 RHOC NCOA7 BAZ1A GSTK1 GPC1 CREM KLF6 PIK3C2B LIF OPTN CCL22 WDR54 FAHD2B IL22 SAMD9L CAST DYNLT1 ROR1 VASH1 GIPC3 IFITM2 PIK3CD ARHGAP5 CERK OTOF ALPK1 IL9 KBTBD8 PARP14 CIB2 CD36 JUP SAMD10 RFX2 EXPH5 DAB2 CTSS SUSD3 SYTL3 EHD4 TRIM25 PTK2B DHX58 GPNMB PDK2 HES4 MAP2K3 IL12RB1 FAM76B STARD10

Column: 41467_2020_15543_MOESM6_ESM.xlsx-Data_S2_TN_IFNB_5d-Supplementary_Table_2_Differential_gene_expression
Caption: To understand TN and TM responses to T cell activation (TCR/CD**2**)  Supplementary Data 2
Genes (1152): RYR1 FUOM ENOX1 GNG8 HMGN5 NAB2 RAB38 CHKA CEBPD OSBPL10 DBNDD1 ANXA9 GPC1 LASP1NB MYBL2 DHRS3 IL15 PACSIN3 CKAP4 IFIT1 TMEM8B SHC4 IL12RB2 SRPRB PCYT1B CCRL2 CREM RPS8 ATL1 KLF3 STAC3 DNA2 ELOVL7 GCSH AVIL TOP1MT CDH1 MGAT5 IFNL2 SLIT3 RAB3IL1 PLEC RNF144B GATA2 SAMD9 UBE2V2 HELLS RAB27B HSH2D SPICE1 ZCCHC12 PTPRO PRKCD NR4A1 VAT1L CDH15 GFPT1 TSC22D2 WWC1 MVK SLC13A4 CHPF CD276 GALR2 CDKL1 MDH1B TGIF1 KNTC1 EPB41L2 PROCR KHDC1 CXCR5 RPS16 CMTM4 CFAP45 SLFN13 HYOU1 ZGRF1 HAVCR2 ZNF780A GJB6 KLHL3 STING1 TNFRSF18 CD59 GNA11 NPTX1 ACKR2 RORC SREBF2 EGLN3 PHOSPHO1 LOXL1 CACNB4 DOK5 CD96 TLR1 NCKAP1 AKAP5 CCL25 ASCL1 TMCC2 RAPGEF2 FOXA1 KDM4D C2orf76 CCN1 STOM ATP8B4 TRNP1 CD38 S100Z CSF2 CTNS ARL11 RAI1 IFT70A YIPF2 TSLP CAMK2N1 OTUD1 SIGLEC10 C1QL1 DACT3 C11orf24 MGAT3 LGMN ZNF292 MCM8 RPLP0 NOP53 CYP1B1 BRIP1 FZD3 PABPC4 GBP1 FRMD3 TDRD9 PARM1 NR1D1 DNAJB9 ST6GALNAC4 RPL13A FGF2 RPS2 FAM234A ZC4H2 TCAF2 DISC1 CCL22 MAGEH1 ITPKA WWTR1 C1R TRMT112 ACOT4 SHISA2 GZMB CCNYL1 DUSP4 VMAC TMEM198 ALKBH7 ZNF107 POLQ SDF2L1 RNF212 CASZ1 GIMAP4 SOBP RTL9 ICAM5 ZBED3 AKAP7 ABCB9 DSE HCAR1 HDAC11 DZANK1 MAD1L1 PLAC8 NPAS2 GLRX NPDC1 BLM TGFBR3 CLNK MAP3K5 SDK2 ADCY1 MYH10 ARHGAP25 ETV2 TNFAIP2 IL1RN STX5 PDIA4 STEAP1 MMRN1 PNPLA4 CCR2 HEMGN LIFR PLAGL1 NPHP1 TAMALIN KIFC3 ELL2 IL18RAP RBFOX3 PRELID2 PRKACB CLU NOL6 XDH FLNB RBMS2 ZNF16 EGR3 C21orf91 RHBDD2 TMEM120A C17orf107 CECR2 ST6GALNAC3 GIMAP5 SLF1 CAPSL SCARB2 MYO1F EFNA1 BHLHA15 TLR7 TEX29 CNTLN TRIP10 IGLON5 CENPP MYO5C PCOLCE2 CRLF2 SLC26A4 CYSLTR2 MEAF6 GOLGA7B CERS6 TGM5 RSAD2 SLC9A9 BTBD19 IL13 CSKMT FES DZIP1 EXO1 BMP6 IFIT5 LRRC34 RGS16 CCR4 NAV2 CTSC VIPR2 CRELD2 CASP1 PLEKHH1 ATP12A CLEC11A PEX3 CSF2RB CYRIB SLC52A2 PYHIN1 TMEM229B CHAC1 AKR1C3 PFKFB3 ZNF724 MTBP TMT1A NID1 LARP1B ZNF462 GPA33 DSG2 DUSP29 PRSS16 UACA SLC25A6 CHI3L2 TBC1D8 CXCL9 EEF1A1 PLXNB2 PTGR1 SPATA2L GBE1 SLC25A33 PFKP RUNX1 FUT3 ANK3 MKX NINJ2 HSF5 NUDT13 DACT1 NR1D2 C10orf67 RAB19 ULBP1 IPO4 CTTN PGK1 FAM43A DRC11 SPATA6 ARF4 RPS6 FSTL1 MOV10 DNAJC12 CDS1 CD300A ADGRB2 CEACAM1 CD72 LAMA1 CEP57L1 USP43 RANBP3L DUSP5 OPLAH ADRB2 ENTPD1 MNDA GYG1 THAP8 FAR2 CNNM1 GIMAP6 C12orf57 PPP1R3B RTP4 PAQR5 BCL6 CD36 MYO1C PTPRN2 WDR45 SLFN12L GSTA4 REM2 FOXB1 ETV4 EVC PPFIA3 TMEM67 ADAMTS6 CASP4 CTSH CMPK2 XIRP1 INO80B TLE6 PLXDC1 IFNL3 ATAD2 RIGI KLHDC8B USP28 SH3BP4 SLC39A4 RAD51AP1 DPH5 PDE6G KLHL24 HECW2 LSS SCGB3A1 LYSMD2 CD82 SPI1 ELAPOR1 CCR1 ZNF160 LRP6 ITGA1 LBH ADRA2B MYO15A DDX60L C2CD4D PTMS CEP128 CD248 APLN CAMSAP1 ULBP2 ADGRA3 SNAPC4 RNF157 POLD3 CDK20 PLA2G2C GADD45G NR5A2 TPSB2 CCDC88A MRC2 ATP1B1 RDH10 NOP2 MT2A AGMAT SYTL2 E2F2 ST8SIA6 TIAM1 SASH3 SELENOM SLC45A1 MYDGF RPLP1 RPL3 RAPH1 DPH2 H1-0 L3MBTL3 STKLD1 TPRG1 AZIN2 RXRA MBNL3 HRH1 KLF4 PDE4B DBN1 IFNL1 CBFA2T3 TNFRSF19 LONRF1 MSI1 NFKBID RPS3A RAD54L ZNF620 TLR6 AFF2 RIMKLB SHF ZBED2 SIM2 TCN2 PCYT2 LY9 STAP1 DMD GREM2 IL4I1 CTSL TTBK1 WFS1 IL10 IFT81 LMCD1 TRAF5 FZD4 SLC41A2 FGD2 KCTD15 RWDD2A GCNT1 CYP20A1 ATP6V0A4 SPOCD1 MAST4 LAIR2 ATP6V1C2 IL21 APBA1 GPR153 CLMP ZNRF3 SLC2A9 PLOD2 CEP152 HAGHL SLC7A8 NHS FAM89B HSPA5 MMP15 CFL2 CFAP58 IRAK3 LRFN4 SH3TC1 SPAG6 TTC28 RCN2 FRMD6 DOCK5 DUSP6 EGR2 POU2F2 COPRS RPS5 NCKIPSD MFSD2A GAB3 ARK2C PLK3 BAMBI SAT2 GPAT3 CYP51A1 POU6F1 SERPINB9 RIDA HRH4 RRM2 CTSW NFKBIA PCBP3 SPINT1 TPBGL DPP4 SLC16A14 HSD11B1 PLXNA4 INSM1 GNG2 SLC60A2 TESC SPATS2L HYI FAM111B PCSK6 SEMA4A KIFC2 SLC2A12 GPR65 BRCA1 PSEN2 TBC1D8B STS BCL6B EMB BAZ2B MELK PDE7B FCRLB HPGD PRDM1 CHST2 FADS1 SGPP2 DDIT4L PLXNA1 TMEM144 FMOD DNAJB5 SLC35F3 DHCR7 EEF2 PCSK5 MSTO1 DNAJB13 LIMS2 PIWIL4 AEBP1 TMEM200B FOXP4 LONRF3 APOBEC3H AMOT CEACAM21 GNGT2 MYO1E RNMT TIAM2 NETO2 POGLUT3 LRRC63 ARMCX4 ZSCAN20 CRIP1 C4BPB TG NACC2 AACS PRR4 ARC RPE STON2 RARG APLP2 ACSL6 HSD11B2 IL1A DOP1A LHFPL6 C3AR1 GDAP1 PLAAT3 SCN4B ODF1 NECTIN2 SOCS2 SLC16A3 CMBL MEIS3 CLEC12A SYNGR3 MIIP KCNG1 TBC1D12 IGFLR1 TMCC3 GALNT18 CRTAP EPHA4 NHSL1 ORAI2 PRTFDC1 ADAM19 CAPS SAMD3 PLXND1 RNF207 DRAXIN IQCH LMNA GJB2 PPARD STAMBPL1 POU4F1 ATP7A FGD6 MCC PYCR1 CARD6 CFAP54 EBF4 SLC4A10 RGMB ARHGEF9 SNAPC3 RPS4X CD200R1 METRN PMAIP1 COL6A2 TTYH2 TLR2 NGLY1 SOCS7 SCIN SPAG1 NCEH1 OTOF KLHL42 ABCC2 IL26 PTK2B TLE2 INPP4A CRYGS DNAJC18 IL18R1 PRUNE2 TMEM217 ETS2 MISP3 SKIC8 IRS2 CRIM1 SH2D5 ASAH2 SLC37A1 NFASC FICD SLC12A9 CARD16 MYO15B ATP10D KLF7 IRGM ABI3BP EIF3L PINK1 TRIT1 GIMAP2 ANKRD42 GRINA RBKS ESRP1 RPSA ZNF117 TANC2 SBK1 DNAH6 AK2 KANK3 ADAM23 WDFY1 MVB12B MAML3 TMEM200A PERP RPLP2 ACSL3 IL17F DOCK6 NRARP PLCG2 LRRCC1 RPL10 PEX5L DYNLL1 BRICD5 DMXL2 GSN SELENOS PLD6 EPPK1 CCDC141 EFCAB5 ATP8A2 ADAP1 RACK1 GLUL PXDN SETD6 SLC22A23 CDC14B DHRS2 RGCC GLT1D1 RHOQ SLC9A2 NAMPT SLC35F1 AKAP12 GSTCD TLCD5 S1PR1 GPR34 MMP13 LPIN3 CCR3 TSPYL2 RHOV WNK3 THEMIS NAT9 HBD SLC27A4 GMPR KRT73 GRB7 RFESD TNFSF14 VAT1 APBA2 LTBP4 KCNC4 MT1G ADA2 CKLF REEP2 EIF4B ARRDC5 MAP7 SKOR1 RASGRP4 TRIB3 SEC11C CCDC163 TMEM59L SLC35E4 COL6A3 SH2B3 TBC1D17 MCHR1 IGF2BP3 SMOX LNPK ANKRD35 ATP7B ZNF483 NSMF RABAC1 CDK2AP2 TUBA8 TXNDC5 FOXD1 PCNX3 TIMD4 IFNLR1 GSAP RIMS3 ERO1A RAB37 GLIS3 ZNF480 LPCAT2 DUSP8 MANF XRRA1 SFMBT2 PLSCR1 HUNK FAM229B RAB11FIP3 MGAM2 SULT1B1 NR4A2 CD151 ZACN FASLG ATAD5 PAN2 CES3 FAM131A ASIC4 GAL3ST1 CXCL11 NBPF3 B3GNT5 PLEKHA2 FGL2 ADAMTSL2 RAP1GAP2 SCN2A CCNE2 KLC2 ZSWIM5 IKZF3 B4GALT5 CENPS MLEC TNFRSF25 SMC1B SLC9A7 HFE L1CAM LRP5 MFAP3L LYPD3 CXCR6 HID1 NKD2 COXFA4L3 AXIN2 FEZ1 LSMEM1 CRYBG3 NCAPG CA2 IL2 RAVER2 TET2 TXLNB DLC1 SLC52A1 SLC39A14 BCL7A GEM ZNF273 IFI27 GBP3 ZNF860 CLTRN ZNF711 PDCD1LG2 INSR MDK DTL BACE2 DGKI EPDR1 FOSL1 TEAD3 TMEM150A TRIM6 FILIP1L IL31RA CCDC146 HMGCS1 NKG7 FBXL16 KSR1 TET1 PAX5 JPH2 SETBP1 TYMS TEAD1 STAT5A LMO4 MATCAP1 E2F8 CRY1 PLEKHA8 RUFY4 CHST3 ANK2 PDK1 ARFGAP3 CPA3 ZFYVE9 WARS1 AK4 CD101 BCORL1 SLC25A29 PHEX NRP1 HPCAL4 ASTL FCMR TRARG1 PTGER2 ZNF101 HELZ DNAH3 PDZD4 SDSL UBALD1 FRRS1 RBM11 ABCG1 IFIT3 TRO SLC6A16 EFHD1 MTUS1 ST3GAL5 LIPG RASGRP1 ASS1 MATR3 PHLDA2 ZNF704 MT1X ITGA2 GNA15 IMPDH2 PAOX FGF11 WDHD1 TNFRSF1B DERL3 TNFRSF21 FBLN7 BIK TRANK1 FGFR1 MID2 DENND2B NT5DC2 SMIM14 EEF1B2 SCARF2 HDC NEK6 PTGES BCAR3 ZBP1 FRAT2 RASSF8 SYVN1 MXD4 PMFBP1 FRAT1 OXR1 HKDC1 CYTH3 MCTP2 KRT72 ADM2 DYNLT1 DTWD2 STMN1 CLMB DPY19L2 CALD1 NPC1L1 MPV17L2 SPATS2 CELA2B ARHGAP18 TNFSF10 CLIC5 OTUB2 THEM5 NRIP3 TYSND1 IL18 AIG1 PLEKHH2 SLC15A3 PIM3 FIRRM HABP4 TNFRSF4 ZNHIT2 HYAL3 JAM3 SOWAHC METTL15 TENT5A C9orf40 SDCBP2 GZMA SNPH E2F7 RPL18A CDC42BPG LHX5 CDH3 RIMS2 B3GALNT1 FBXO39 SLC22A31 FBXO41 PLPP5 KRT2 GNG4 PLCH1 LYL1 ZC3H12A RGS2 DHRS9 PNMA2 NME4 DZIP3 ROR1 RPL7 KCNK5 ZNF114 AKAP3 PDGFRB CXCL13 FAM171A1 NLRP3 PALM2AKAP2 FER HRH2 SLC35F2 GNB4 SLC31A2 RGS6 TK1 SHROOM1 TREM1 BLZF1 PADI2 CXCL10 VPS37B RMI2 TMEM117 DMGDH SPC25 RTN4R ZNF783 GALNT3 ENPP6 LRWD1 SLFN12 ZNF300 YEATS2 C1QTNF12 OVGP1 ZNF680 TENT5C CASP7 ANKRD55 S1PR3 SLC37A3 SRGAP2B CEACAM19 DST RYK TMBIM1 SLC35C1 PPM1K APOD SIRT1 PVR DUOX2 NEK3 GPX4 COQ3 CDK18 SLC6A9 NRSN2 ZCCHC14 ARTN MICAL2 RCOR2 SOAT2 FBXL6 STARD9 ZNF404 STK17B COL6A1 RCBTB2 FANCI FGF19 RBBP9 SYNGR2 PLEKHN1 P3H3 DDX60 FOXP3 RCAN2 IL23R ID2 FAM222A MATK ACKR3 PARP8 CD69 GIPC2 ARMH1 TNK1 SLC17A9 PPM1L WNT11 SRPRA IFITM10 ARID3B TEAD4 CCR5 ODAD3 GMPPA UBE2T DUSP22 AKAP6 APOBR SPX NEK8 IFI44 CD9 LYRM1 IGFBP6 CEP170B KIAA1671 DOC2B
